Source: Rummagene, which extracts columns of genes from supplementary tables. Genes are given as human symbols even where the study used another organism, and not in the table's order.

Genes (32): ATP6V0B, TRPS1, BRD9, FXYD6, WEE1, MAPK1, ASS1, RNF138, CELF2, EXOSC1, LIN7B, DTX3, NCAM1, RPS6KB1, PRMT8, OPCML, APOBR, COL21A1, POLA1, FAM181B, GABRB2, BEX2, ZNF664, SOX9, ASAP2, ANKRA2, ANKRD36C, LONRF3, KDM1A, PREPL, TMEM266, PCDHA4
Column: Table_1.XLS-S1_2_AD_MS_AMPAD_Ref_Lists-Unnamed_202
Caption: or High vs. Normal were combined as the DEGs for that brain region (see **Supplementary Table 1**)  Click here for additional data file

Genes (31): DDX17, PMFBP1, TMEM130, DTX4, CASP4, SPATA7, PPP1R2, LRRTM1, ZCCHC14, SYNC, MORN1, NVL, HTR2A, PCDHA1, COLGALT1, MAG, BBX, MFAP1, MEIS3, NCOA1, CBLN2, GABARAPL1, EXOC3L1, RORA, RPA1, PCDHA5, TLR9, MSRB3, PALLD, PAK1, FXYD6
Column: Table_1.XLS-S1_2_AD_MS_AMPAD_Ref_Lists-Unnamed_203
Caption: or High vs. Normal were combined as the DEGs for that brain region (see **Supplementary Table 1**)  Click here for additional data file

Genes (32): PCOLCE, TUBB4B, PCDHA10, LEO1, KLF9, SEC14L1, PSMA1, ALOX15B, ANKRD36B, ARL6IP6, ATF3, DOC2A, PCDHA6, RBM41, TRPA1, LIAS, CRYM, AZI2, ASAH2B, RELA, CAB39, GABRB2, ABL1, PIAS1, BRWD1, PRDX6, ABHD17C, TLN1, DGKI, SERTM1, CKMT1B, PCSK1N
Column: Table_1.XLS-S1_2_AD_MS_AMPAD_Ref_Lists-Unnamed_204
Caption: or High vs. Normal were combined as the DEGs for that brain region (see **Supplementary Table 1**)  Click here for additional data file

Genes (32): INTS8, LRRC17, SYNC, PIM2, CCSER1, ST6GALNAC2, BAIAP2L2, ST6GAL2, SAMD9, DYNC1I1, PORCN, MORC3, GLUD2, NPIPB12, RAB13, PCDHA7, LIMCH1, TIMP2, SSX2IP, ARHGEF6, DUS2, FMNL2, PNMA6A, SIDT1, NR1D2, MAP9, TMEM102, PLEKHA1, RND2, DLGAP1, KLF6, PCDHA11
Column: Table_1.XLS-S1_2_AD_MS_AMPAD_Ref_Lists-Unnamed_205
Caption: or High vs. Normal were combined as the DEGs for that brain region (see **Supplementary Table 1**)  Click here for additional data file

Genes (31): SP1, KCNIP4, SLC30A3, SASH3, TIMM17A, CCK, RELA, ETFB, VWA5B2, TAS2R14, PCDHA12, NIPA2, PNMA3, PLK2, SET, USP30, ITGA5, RNF130, GSS, PTGR1, TMEM163, ARMCX3, OPA1, UBTD1, ZNF24, TMA16, PCDHA8, ZNF652, ZCCHC2, NOTCH2, DNAJB11
Column: Table_1.XLS-S1_2_AD_MS_AMPAD_Ref_Lists-Unnamed_206
Caption: or High vs. Normal were combined as the DEGs for that brain region (see **Supplementary Table 1**)  Click here for additional data file

Genes (30): MAP4K4, CYP26B1, MCCC2, CREG1, CHD5, KLHL6, PCDHA9, GFRA2, SLC2A5, GATAD2B, DOCK3, SDC2, GALNT15, LIMCH1, GRIN2D, MAP2K1, MROH7, ACKR3, EEF2K, GPRASP2, ZCCHC24, SECISBP2L, PCDHA13, SYNPO, MAL2, GOLIM4, FOXO3B, ZNF675, ICAM5, EDIL3
Column: Table_1.XLS-S1_2_AD_MS_AMPAD_Ref_Lists-Unnamed_207
Caption: or High vs. Normal were combined as the DEGs for that brain region (see **Supplementary Table 1**)  Click here for additional data file

Genes (32): CNR1, IMPDH2, GFRA2, PARN, REEP1, APLNR, PDZD4, RNF130, CEP95, ARC, PGM2, RAB39A, RAP1GAP2, SH3BP5, ZNF841, PCDHA2, PCDHAC1, RABGGTA, PLK2, ERCC6L2, TNFAIP8, SLC19A3, RBM3, P2RX7, RANBP2, ELOVL4, ANKRD30B, SLC9A6, CELF2, ME3, IFIH1, TNPO1
Column: Table_1.XLS-S1_2_AD_MS_AMPAD_Ref_Lists-Unnamed_208
Caption: or High vs. Normal were combined as the DEGs for that brain region (see **Supplementary Table 1**)  Click here for additional data file

Genes (32): NID1, PPP1R14B, NEK7, PGBD5, FARSB, AKR1C2, CHST14, CBFA2T2, SMIM43, ALOX5AP, VAMP1, ECE1, CENPP, PCDHA3, NDUFA5, EFEMP2, CCNC, PCDHAC2, TSR2, KIF3C, ZNF397, NR1D2, CDH8, CAB39L, RAMP3, ASAH2B, NRN1, ABCG4, SLC4A4, TMEM223, PGAP3, PAK1
Column: Table_1.XLS-S1_2_AD_MS_AMPAD_Ref_Lists-Unnamed_209
Caption: or High vs. Normal were combined as the DEGs for that brain region (see **Supplementary Table 1**)  Click here for additional data file

Genes (32): NLK, INPP4A, IQGAP1, PCDHA4, HRH1, JAZF1, ZC3H15, DNAJB14, ITPRIPL2, NPTN, KCTD16, ZCCHC24, VDAC1, RHBDF2, MAPK6, CACNB4, ADD3, CAPN2, NDN, TXNIP, SIK3, HPRT1, NCALD, GNL3L, RFX4, PLK2, CHTOP, TMEM234, RABEPK, INO80C, FES, ADIPOR2
Column: Table_1.XLS-S1_2_AD_MS_AMPAD_Ref_Lists-Unnamed_210
Caption: or High vs. Normal were combined as the DEGs for that brain region (see **Supplementary Table 1**)  Click here for additional data file

Genes (32): P2RX7, FBXL2, TMED4, TMPRSS5, CREB3L1, NAP1L5, NEBL, MYO9B, PDK3, TRANK1, CEP19, TRPC1, ABHD10, PCDHA5, UNC80, INPP5B, GNB1, ABHD4, WDR54, DSE, TRIM5, OSBPL10, OCIAD2, SPRED3, PLCL2, PHLPP1, STRADB, GPR4, SYMPK, ANO3, ITFG1, LEPROT
Column: Table_1.XLS-S1_2_AD_MS_AMPAD_Ref_Lists-Unnamed_211
Caption: or High vs. Normal were combined as the DEGs for that brain region (see **Supplementary Table 1**)  Click here for additional data file

Genes (31): ENC1, OSGIN1, PODN, SLC16A7, RHOQ, SALL2, PDE8B, CCDC191, FASTKD5, CD99L2, EBNA1BP2, PCDHA6, LZTS2, ARK2C, MAX, PIGZ, CHML, ATP6V1G2, PAFAH1B2, VAT1, MSS51, ATP6V0E2, PCDH9, HK1, OSBPL1A, FAM162A, OLFM3, RPS6KA6, ZNF256, NHLRC1, AGFG2
Column: Table_1.XLS-S1_2_AD_MS_AMPAD_Ref_Lists-Unnamed_212
Caption: or High vs. Normal were combined as the DEGs for that brain region (see **Supplementary Table 1**)  Click here for additional data file

Genes (30): CCDC180, S100A4, ALDH1A3, RPS27, OGFOD3, MPV17L2, NRIP1, PIDD1, ALCAM, CDC14B, NUDT3, LDLRAD4, SRRM1, COL5A3, TPM1, SCD, PCDHA7, NLRP1, NALCN, TUT1, PDZD11, PCDH1, MPPED1, GOLT1B, RFTN2, SIRT2, MACF1, INPPL1, CACNA1E, PRX
Column: Table_1.XLS-S1_2_AD_MS_AMPAD_Ref_Lists-Unnamed_213
Caption: or High vs. Normal were combined as the DEGs for that brain region (see **Supplementary Table 1**)  Click here for additional data file

Genes (28): RPL37A, GNA13, CLEC2L, ANKS1B, PCDHA8, AFAP1L2, WDR75, AKAP7, SEZ6L2, KTN1, ITPR1, DDX1, DOCK6, ZNF518A, AGBL4, MRPS6, STAG2, OLR1, RYR2, MRPL2, ITGA10, HERC5, FAM3C, TRAK2, CCNY, ARHGEF40, ARMCX5, FHIT
Column: Table_1.XLS-S1_2_AD_MS_AMPAD_Ref_Lists-Unnamed_214
Caption: or High vs. Normal were combined as the DEGs for that brain region (see **Supplementary Table 1**)  Click here for additional data file

Genes (30): TUBB, EHMT1, CFAP74, ITIH4, DOK6, PDGFRB, STX1A, NDRG4, STK38, ADAT2, CYP2E1, LCP1, ADD3, ZNF256, POLL, RASL11B, FBXW7, PKN2, DRG1, PNO1, PPP1R12A, CLVS2, CAPN2, SLC38A2, MOXD1, PCDHA9, WASF1, DOK3, LIX1L, FAM181B
Column: Table_1.XLS-S1_2_AD_MS_AMPAD_Ref_Lists-Unnamed_215
Caption: or High vs. Normal were combined as the DEGs for that brain region (see **Supplementary Table 1**)  Click here for additional data file

Genes (30): CACNG8, CSDE1, ADTRP, RHOV, NDRG3, PCDHAC1, ATP2B1, INHBE, AIDA, TSPAN6, SGO2, ASB2, MYO9B, GRID2IP, PTP4A2, CDKN1C, NFKB1, RNF19A, SPI1, DNAJC5G, DYNC1LI2, UBAP1L, JUND, NFYB, ZFHX3, ASMTL, UBLCP1, SYNPR, PNMA3, ACTR10
Column: Table_1.XLS-S1_2_AD_MS_AMPAD_Ref_Lists-Unnamed_216
Caption: or High vs. Normal were combined as the DEGs for that brain region (see **Supplementary Table 1**)  Click here for additional data file

Genes (29): STOM, NRXN1, FAM161B, SYT12, DTX3L, GPHRB, KCNB1, TRANK1, STAT5A, SLX4, ZNRF2, PKP4, GPRASP1, RBPMS2, GPS2, ZNF385B, INSM2, PDK3, RNF141, AFF1, TAC3, GEM, TNS3, MKKS, MAPK9, SET, PCDHAC2, STAB1, CEP41
Column: Table_1.XLS-S1_2_AD_MS_AMPAD_Ref_Lists-Unnamed_217
Caption: or High vs. Normal were combined as the DEGs for that brain region (see **Supplementary Table 1**)  Click here for additional data file

Genes (28): TAX1BP1, IFFO2, SLC45A3, MRPS9, PNCK, SMC3, ADCYAP1R1, SLC25A11, VGLL4, FOXRED1, ZNF19, GOT1, PRDX6, CDKN2C, AKTIP, NRSN2, SUB1, RGR, PLCD1, F11R, EEF1A2, MAD2L1, SYNJ2, COPS8, RHEBL1, DOCK7, PANX1, RPL28
Column: Table_1.XLS-S1_2_AD_MS_AMPAD_Ref_Lists-Unnamed_218
Caption: or High vs. Normal were combined as the DEGs for that brain region (see **Supplementary Table 1**)  Click here for additional data file

Genes (30): LRRC49, PABIR3, MFGE8, SLC5A3, CDR2, PKN2, PSMB2, FRYL, NDUFA11, TMEM132C, SKIC8, VAT1, LHFPL4, NCS1, TNS3, MMRN1, RASGRP1, PSEN2, CDA, MSH2, SPEN, BEX1, MAP3K10, WNK1, HR, FAM181A, KCNB1, PCDHB2, FRZB, ITPA
Column: Table_1.XLS-S1_2_AD_MS_AMPAD_Ref_Lists-Unnamed_219
Caption: or High vs. Normal were combined as the DEGs for that brain region (see **Supplementary Table 1**)  Click here for additional data file

Genes (30): PPP3CA, ZFX, MAGEH1, GSK3B, CD200, ZNF727, NTRK2, ADM, VSIG10, SPPL3, GJA1, ZXDA, DCLK1, TAB2, AKAIN1, SAP30, RYR2, MDM4, HPCA, HSPBP1, VANGL2, FLT3, EPB41L1, HES4, AGK, UROS, GDAP1, PRR3, S100A6, MBD4
Column: Table_1.XLS-S1_2_AD_MS_AMPAD_Ref_Lists-Unnamed_220
Caption: or High vs. Normal were combined as the DEGs for that brain region (see **Supplementary Table 1**)  Click here for additional data file

Genes (30): COX6C, GPRASP2, PARM1, TGFB1I1, RORB, SESTD1, SDAD1, MYO1F, ZBTB1, SUCLA2, DUSP4, JMJD4, GDA, TAGLN3, ANKRD36, SOWAHB, MRC1, TCF12, TPD52L1, SCN3B, FAM156A, SUSD5, CCDC163, IFT140, ITIH3, EMP1, ZFP36L1, BMPR1B, IMP3, PEAR1
Column: Table_1.XLS-S1_2_AD_MS_AMPAD_Ref_Lists-Unnamed_221
Caption: or High vs. Normal were combined as the DEGs for that brain region (see **Supplementary Table 1**)  Click here for additional data file

Genes (30): SYP, ELAVL2, MAP3K9, LRPPRC, RGS17, ITPR1, YY1, KCNQ2, LIMD2, SLFN11, DPH2, ERMARD, ARMCX3, ARHGAP30, LMO4, HIGD1B, ATMIN, RRAGD, TAGLN2, ABHD12, VLDLR, PCYOX1L, PRMT8, PARVA, BCAS3, COX18, PRRX1, SIRT2, SNX7, EPB41L1
Column: Table_1.XLS-S1_2_AD_MS_AMPAD_Ref_Lists-Unnamed_222
Caption: or High vs. Normal were combined as the DEGs for that brain region (see **Supplementary Table 1**)  Click here for additional data file

Genes (29): TRABD2A, HINT1, NLRP1, APOC2, ASTN2, ITGA10, HSPB1, ARL5A, HEXIM1, NBPF1, LYRM7, CHCHD7, RHOQ, CALD1, FBXW7, SLC2A11, TIGD1, SUPT16H, IKBIP, VEZF1, SLC14A1, CAMK2D, NEK10, DDX3X, UROS, BHMT, TLR4, ZDHHC2, TNS1
Column: Table_1.XLS-S1_2_AD_MS_AMPAD_Ref_Lists-Unnamed_223
Caption: or High vs. Normal were combined as the DEGs for that brain region (see **Supplementary Table 1**)  Click here for additional data file

Genes (28): SMTN, ARPP21, RAB3A, CREBL2, PLCD1, ENO2, CORO1C, GDPD2, NBPF11, XKR4, CADM3, KCNS2, NUCB1, KCNH1, IRF2BP2, PANK1, TMTC2, CDKN2C, TCEAL5, PCBP4, PARN, LRRC47, MRC1, CYBRD1, CENATAC, MXD4, SCMH1, PCDH7
Column: Table_1.XLS-S1_2_AD_MS_AMPAD_Ref_Lists-Unnamed_224
Caption: or High vs. Normal were combined as the DEGs for that brain region (see **Supplementary Table 1**)  Click here for additional data file

Genes (28): MAS1, MMRN2, PAQR7, S1PR3, MAF1, ZNF18, LPCAT4, NID1, NBPF12, CDH22, LNX1, CNTN6, TCEAL2, DDAH2, RBM17, DNAJC3, ABCA2, FANCD2, HOPX, FOLR1, RAB11FIP2, PRKD3, SLC37A2, TGFB1, A2M, ETNK1, MAGI1, WBP2NL
Column: Table_1.XLS-S1_2_AD_MS_AMPAD_Ref_Lists-Unnamed_225
Caption: or High vs. Normal were combined as the DEGs for that brain region (see **Supplementary Table 1**)  Click here for additional data file

Genes (30): ST18, HDDC2, CCNG1, EXOSC3, PARD6B, CDH22, USP53, ZNF253, PHLDB2, CLCN4, ICA1, CASP9, AP1S2, DOCK5, ABLIM2, TMT1A, VWC2, ATP2A2, EXOC3L1, RBM26, CDK5R1, NUP93, GPR158, PLCB1, GIGYF2, NBPF14, TBC1D1, THUMPD3, BCL6, KPNA3
Column: Table_1.XLS-S1_2_AD_MS_AMPAD_Ref_Lists-Unnamed_226
Caption: or High vs. Normal were combined as the DEGs for that brain region (see **Supplementary Table 1**)  Click here for additional data file

Genes (30): TRIM66, ZHX1, PHKA1, STARD8, RANBP9, NPTXR, TEC, DYRK3, ZFAND2A, NOL6, NFKBIA, UPP1, SLC39A11, TRIM54, APRT, BAG3, NOS2, ATR, BEX5, PRKCZ, KLF3, EGLN1, LRPPRC, RHNO1, DNAJC27, NRSN1, NBPF15, NSFL1C, CDK19, DHRS11
Column: Table_1.XLS-S1_2_AD_MS_AMPAD_Ref_Lists-Unnamed_227
Caption: or High vs. Normal were combined as the DEGs for that brain region (see **Supplementary Table 1**)  Click here for additional data file

Genes (30): LMBRD2, ZFX, ZNF667, MOBP, FBXO31, ALKBH7, EID2, ALDOA, TM4SF18, CERS1, HSPB3, SEPHS2, KLHL5, CACNB4, NMNAT2, DYNLT1, FLT4, PREPL, CTPS2, MRPL41, ARMCX5, UNC5C, ADGRL4, TBC1D9, ENO1, ZNF808, CEBPD, MYADML2, SWAP70, RNF175
Column: Table_1.XLS-S1_2_AD_MS_AMPAD_Ref_Lists-Unnamed_228
Caption: or High vs. Normal were combined as the DEGs for that brain region (see **Supplementary Table 1**)  Click here for additional data file

Genes (30): PKN2, GEM, RIN3, HECA, RAB37, NCALD, SLC45A1, APPL2, EXTL1, PPP1CC, NDRG3, RBBP6, PPP1CB, TULP3, ACAD9, SNAP25, VEZT, EHD3, MTFMT, TGFBR3, IFI27, RCOR2, FOXJ1, WASL, RTF1, DTX1, KCNE4, ZNF268, DHRS11, FCHSD2
Column: Table_1.XLS-S1_2_AD_MS_AMPAD_Ref_Lists-Unnamed_229
Caption: or High vs. Normal were combined as the DEGs for that brain region (see **Supplementary Table 1**)  Click here for additional data file

Genes (30): ZNF700, TMEM101, GEM, PNMA2, PFKFB3, ELP2, GABRA4, GLUD1, RGS7, ALOX5AP, CLMN, PTPRN2, GNA13, AGAP3, RANBP3L, COMMD4, STAP2, SERTAD1, MTUS1, TCF12, RGS4, UBXN6, NGEF, LRRC73, ITPR1, ITGA5, RCOR2, CMC2, NFIC, NRSN2
Column: Table_1.XLS-S1_2_AD_MS_AMPAD_Ref_Lists-Unnamed_230
Caption: or High vs. Normal were combined as the DEGs for that brain region (see **Supplementary Table 1**)  Click here for additional data file

Genes (29): MAPK1, TAF9, TM9SF3, HPCA, ZNF143, TBC1D2B, TDRKH, GNG3, CSDC2, GAB1, TNFRSF10A, CSRP1, SLC9A7, KIAA0319, WAS, MYT1L, TRIM2, ARHGEF4, FBLL1, PALLD, PTP4A2, EHD2, IL36R, SHISA6, HPS6, YY1, COA3, FASTKD5, HNRNPC
Column: Table_1.XLS-S1_2_AD_MS_AMPAD_Ref_Lists-Unnamed_231
Caption: or High vs. Normal were combined as the DEGs for that brain region (see **Supplementary Table 1**)  Click here for additional data file

Genes (30): DOT1L, FBXO8, SON, GRIN2A, ELAVL1, SLC15A3, UNC5A, STARD10, PMPCA, YPEL5, PIK3R5, ICA1, ZMPSTE24, SPCS1, LSM4, CRH, EGF, KPNB1, MAPK8, CP, EIF4G3, TNRC6A, RDH13, RAB27B, OGFOD3, HINT1, POLDIP3, SCN2B, FBXO9, CACNA1F
Column: Table_1.XLS-S1_2_AD_MS_AMPAD_Ref_Lists-Unnamed_232
Caption: or High vs. Normal were combined as the DEGs for that brain region (see **Supplementary Table 1**)  Click here for additional data file

Genes (29): PIEZO1, AP2M1, NPTX2, TSLIG1, ACER3, CSF1, CACYBP, RNF43, LRRC39, TIMM17A, TF, CP, SV2A, NEFH, GPRC5B, NRIP3, ARMCX4, KIF7, HOMER1, FYN, CABP1, MORN1, JAKMIP1, CSDE1, RANBP17, RGL2, HS3ST4, KRT222, ANXA2
Column: Table_1.XLS-S1_2_AD_MS_AMPAD_Ref_Lists-Unnamed_233
Caption: or High vs. Normal were combined as the DEGs for that brain region (see **Supplementary Table 1**)  Click here for additional data file

Genes (30): GFAP, USP13, TBXA2R, CDK20, WASF1, ZKSCAN1, TLN1, FBXO8, AQP4, SDR16C5, TMEM205, C1QBP, TNFSF9, NFIL3, GABRA1, GOLIM4, METTL6, ASTN2, TCTA, RGS1, B4GALT6, CXADR, ZNF438, LYRM2, CLCA4, CHRAC1, ENSA, DNAJC5G, ABHD2, SPG7
Column: Table_1.XLS-S1_2_AD_MS_AMPAD_Ref_Lists-Unnamed_234
Caption: or High vs. Normal were combined as the DEGs for that brain region (see **Supplementary Table 1**)  Click here for additional data file

Genes (29): NT5E, CEP112, TBX18, MYO5B, TIAM2, SERTM1, PSMD1, TNS1, AAMDC, CASP1, PGM2L1, CCNO, CISD1, PLEKHM3, NCKIPSD, COMMD4, REEP1, TARBP1, CRMP1, RASA2, ASTN1, THOC1, NNAT, LRP5, CCNG1, KIF13A, UHMK1, JADE2, EIF2B1
Column: Table_1.XLS-S1_2_AD_MS_AMPAD_Ref_Lists-Unnamed_235
Caption: or High vs. Normal were combined as the DEGs for that brain region (see **Supplementary Table 1**)  Click here for additional data file

Genes (29): UBAP1L, BMAL1, MBD4, CAP2, SLC30A3, APBA2, MACROD2, SSR4, REP15, RTBDN, DNAJB14, ARHGAP31, NOMO1, OGFRL1, WWTR1, ETAA1, HGSNAT, CRYM, LGALS9, MEF2C, CDH13, BEND5, TNFRSF1A, PRR29, ADAMTS13, CORO1C, CKMT1A, CTTN, SLC4A2
Column: Table_1.XLS-S1_2_AD_MS_AMPAD_Ref_Lists-Unnamed_236
Caption: or High vs. Normal were combined as the DEGs for that brain region (see **Supplementary Table 1**)  Click here for additional data file

Genes (30): PTRHD1, STAT4, PAGR1, DOCK5, TMA16, USP33, CREG2, CACNG3, ANLN, CACNG8, PACSIN1, NOMO2, LRRC17, SPPL2B, HARS2, AP4S1, SEZ6L2, CKMT1B, DTNB, RHBDD2, YBX1, DUSP6, HPCAL1, AMD1, TAB2, MXI1, SLC16A9, SLC3A2, GDAP1, PLA2G4A
Column: Table_1.XLS-S1_2_AD_MS_AMPAD_Ref_Lists-Unnamed_237
Caption: or High vs. Normal were combined as the DEGs for that brain region (see **Supplementary Table 1**)  Click here for additional data file

Genes (29): ADAT3, CNRIP1, FGR, ATP6V1A, TASP1, ELAVL4, SH3GLB1, QTRT1, PTPN18, LOXL2, CDK19, UGT8, ADH1B, UBASH3B, TSNAX, BRAP, SLBP, MAP2, NOMO3, ABHD5, ZNF540, CDH8, EGR3, NIPA1, ME3, SDR39U1, NOS2, ZNF768, SLC16A9
Column: Table_1.XLS-S1_2_AD_MS_AMPAD_Ref_Lists-Unnamed_238
Caption: or High vs. Normal were combined as the DEGs for that brain region (see **Supplementary Table 1**)  Click here for additional data file

Genes (30): PXN, SLC16A6, VGLL4, NPEPPS, RSF1, RAB3C, FGF12, AFF1, NUCKS1, CPSF3, CBLN4, MAL2, NBEAL2, TBC1D14, ZFR2, KPNA3, EGFL8, EGFR, TMEM67, ELF1, SNCG, IGLON5, SH3GLB2, GABRB2, TUSC3, SHPRH, S100A4, RAMP1, SFI1, IFNGR1
Column: Table_1.XLS-S1_2_AD_MS_AMPAD_Ref_Lists-Unnamed_239
Caption: or High vs. Normal were combined as the DEGs for that brain region (see **Supplementary Table 1**)  Click here for additional data file

Genes (29): OVGP1, C1QTNF5, RNF187, KREMEN2, COL11A2, NUMBL, WBP2NL, SYT4, TESPA1, TMC6, YES1, TWF1, PFKM, MYBPH, ACP2, ZFP36L2, GAP43, ZNF789, NIPA2, SNRNP25, IL17RB, ARL6IP6, MAPK1, RFFL, TECPR1, PHYH, SLC41A1, FAM124A, GPR61
Column: Table_1.XLS-S1_2_AD_MS_AMPAD_Ref_Lists-Unnamed_240
Caption: or High vs. Normal were combined as the DEGs for that brain region (see **Supplementary Table 1**)  Click here for additional data file

Genes (30): CCDC184, DDX49, UIMC1, RALYL, MAPK9, STX2, LPP, RAD21, EEFSEC, ARL6IP6, PPM1L, MDH1, PTTG1IP, TRIM54, SDR16C5, NUPR1, ZNF138, EHD2, HPX, MYCBP2, LY6H, FGD1, DNAJA1, IMPDH2, TMEM50A, CDK2AP1, MYOM1, SOX2, TOB2, BID
Column: Table_1.XLS-S1_2_AD_MS_AMPAD_Ref_Lists-Unnamed_241
Caption: or High vs. Normal were combined as the DEGs for that brain region (see **Supplementary Table 1**)  Click here for additional data file

Genes (30): NISCH, FCRLB, UNC79, SMAD1, GRIA1, MFF, DST, RAB3C, VEZF1, NAP1L3, DCX, CHRM1, LONRF2, EPB41L1, SRPK3, DZANK1, PI4KA, FMO2, GDAP1, DTX4, SULF1, AGAP1, KIF15, TAC1, PNMA5, EMILIN3, KLHL5, ZNF358, NTN1, GRK5
Column: Table_1.XLS-S1_2_AD_MS_AMPAD_Ref_Lists-Unnamed_242
Caption: or High vs. Normal were combined as the DEGs for that brain region (see **Supplementary Table 1**)  Click here for additional data file

Genes (30): GLRA1, EPHA4, DNM2, PCYOX1L, PRKCG, PLK2, NEUROD6, TMPPE, UBE2T, TBC1D24, STK32A, SYN2, CHAD, LRRTM2, EXOC5, EGR4, MLANA, ATL1, TRUB2, PIEZO2, MTG1, DMXL2, ANXA1, MAL2, YWHAZ, PREX1, NFKBIA, EIF4E3, CXXC1, HPCA
Column: Table_1.XLS-S1_2_AD_MS_AMPAD_Ref_Lists-Unnamed_243
Caption: or High vs. Normal were combined as the DEGs for that brain region (see **Supplementary Table 1**)  Click here for additional data file

Genes (29): IMMT, MC4R, ANO6, ID3, DVL2, TUB, CBX5, TRAPPC2L, PPP1R14C, PEDS1-UBE2V1, LRIG3, EDC4, APEH, TM4SF18, MAPK9, DLL4, TMEM43, AP2B1, SERINC3, MACROD2, ADAM32, KCNV1, MECR, GTF2I, S100A10, MAN1A1, FCHSD2, MGMT, SERPINI1
Column: Table_1.XLS-S1_2_AD_MS_AMPAD_Ref_Lists-Unnamed_244
Caption: or High vs. Normal were combined as the DEGs for that brain region (see **Supplementary Table 1**)  Click here for additional data file

Genes (28): DMXL2, UBE2V1, RGS17, SLC20A1, LMLN, DOCK6, EPHB4, POLR3A, EZR, ELK1, MAST3, ITGA5, CELF2, EXOC6, HAPLN4, KTN1, ARPP21, ZFR, HIGD1B, FKBP1B, NTNG1, DUSP3, NRIP3, SH3GLB2, TNPO1, RBM17, SST, BTBD10
Column: Table_1.XLS-S1_2_AD_MS_AMPAD_Ref_Lists-Unnamed_245
Caption: or High vs. Normal were combined as the DEGs for that brain region (see **Supplementary Table 1**)  Click here for additional data file

Genes (29): KIF5C, ATP8A2, YBX1, SLC39A12, RASIP1, IPPK, TMEM140, MAP4, GABRA1, SRSF7, SLC8A3, CCDC80, TSR2, PIGM, HMGCL, ANKRD20A1, ACTA2, PARN, RPGRIP1L, ZNF281, TACR1, SALL3, PRKAR1B, CA2, TRIM66, WDR47, TMEM161A, MAP1B, SNX27
Column: Table_1.XLS-S1_2_AD_MS_AMPAD_Ref_Lists-Unnamed_246
Caption: or High vs. Normal were combined as the DEGs for that brain region (see **Supplementary Table 1**)  Click here for additional data file

Genes (27): TMTC3, LAMB2, SMO, FGD4, PRAM1, FBF1, TMEM9B, PIAS1, STK36, YWHAH, SMC3, TEAD1, PSMB2, ACP2, MYO9A, TGFB1, PCMT1, PHF10, ABCA10, UQCRC1, TMEM234, CASQ1, SHISA6, PPIF, AIFM3, NPIPB4, SCN3B
Column: Table_1.XLS-S1_2_AD_MS_AMPAD_Ref_Lists-Unnamed_247
Caption: or High vs. Normal were combined as the DEGs for that brain region (see **Supplementary Table 1**)  Click here for additional data file

Genes (29): VSTM2L, DIRAS1, ID1, ZNF143, EDC4, JAM2, TSPYL4, CD86, CHAD, TFEB, CALM1, TMEM14B, RNF146, ELOVL1, HOMER1, CACNA2D1, FHL5, COX5A, MTMR7, GRM7, GLS, VDAC3, ANTXR2, RANBP17, MZT2A, POC5, AHCYL1, SPRYD3, PCOLCE
Column: Table_1.XLS-S1_2_AD_MS_AMPAD_Ref_Lists-Unnamed_248
Caption: or High vs. Normal were combined as the DEGs for that brain region (see **Supplementary Table 1**)  Click here for additional data file

Genes (29): GNA12, KCNE4, MAN2A1, LRFN5, ACER3, ARL10, MAPRE2, RBP4, RFESD, OCIAD2, IQGAP3, SLC25A16, SYPL1, KIAA0319, SNAPC5, PRR3, GFRA2, OXCT1, KCNJ16, UBASH3B, NUFIP2, TBXAS1, MAP7D2, PRPF38B, PHGDH, ROMO1, TSPAN7, S1PR3, EID2B
Column: Table_1.XLS-S1_2_AD_MS_AMPAD_Ref_Lists-Unnamed_249
Caption: or High vs. Normal were combined as the DEGs for that brain region (see **Supplementary Table 1**)  Click here for additional data file

Genes (29): ZMPSTE24, PDZD7, GPRASP2, SDC2, FOXO1, PRKCG, NAT10, OGDHL, UBXN7, ATP8A2, THUMPD1, MAP1B, MYLIP, RANBP3L, ARMCX4, CISD1, PAK1, SMC1A, MYLK, DDX25, ZNF763, DNAJB1, PPM1L, RBM3, LRRC4B, ITGAL, GABRB2, MS4A7, GOLGA8A
Column: Table_1.XLS-S1_2_AD_MS_AMPAD_Ref_Lists-Unnamed_250
Caption: or High vs. Normal were combined as the DEGs for that brain region (see **Supplementary Table 1**)  Click here for additional data file

Genes (29): PANK2, PNMA3, ATP6V1A, ATP6V1E1, PRRT2, ANO1, TRIM66, OSTM1, PRRX1, GDAP1, STK39, MLF2, SCMH1, RHOQ, ARF5, PGAM2, TRABD, SUB1, RASGEF1A, ZC3H8, YWHAH, LYRM1, SOCS4, FAM47E, ERG, FBXO45, GNL3L, SPARC, GNG5
Column: Table_1.XLS-S1_2_AD_MS_AMPAD_Ref_Lists-Unnamed_251
Caption: or High vs. Normal were combined as the DEGs for that brain region (see **Supplementary Table 1**)  Click here for additional data file

Genes (28): ATG101, ARPP19, DNM1L, TUT1, TAGLN, DYNC1LI2, FBXO16, CDK14, PTBP1, PPP1R13L, LIMD2, CD44, KCNQ5, SCLT1, LMO4, CD58, RAB31, TPD52, ANKRD42, RAB2A, UBE2Z, NOL4, YBX1, DNAJC5, COL7A1, SPARC, GAP43, SIRT1
Column: Table_1.XLS-S1_2_AD_MS_AMPAD_Ref_Lists-Unnamed_252
Caption: or High vs. Normal were combined as the DEGs for that brain region (see **Supplementary Table 1**)  Click here for additional data file

Genes (29): YAP1, PLA1A, DLGAP1, ERMAP, MPV17L2, ACTL6A, GOPC, COLEC12, ACTN2, UQCRC1, TTLL7, GATAD1, SHC3, S1PR3, RBM11, LRRC32, SLC44A2, WASF1, CHD3, FREM1, GABRA1, DGKI, TCIRG1, GPAA1, NIPBL, SCARB2, RGS4, IGSF11, PIK3R1
Column: Table_1.XLS-S1_2_AD_MS_AMPAD_Ref_Lists-Unnamed_253
Caption: or High vs. Normal were combined as the DEGs for that brain region (see **Supplementary Table 1**)  Click here for additional data file

Genes (28): UBE2B, CSF2RB, SLC38A2, LSS, MAL2, TPR, IQSEC1, SULT1A1, WDR11, PSMG1, COX6B1, CERS1, RIN2, TEAD1, FAM174A, NUDT10, FAM169A, STAG2, DDX3X, ARPC5L, WDR7, GSTA4, RAB1A, MAP3K3, ZNF609, AAK1, PELI3, SLC9A8
Column: Table_1.XLS-S1_2_AD_MS_AMPAD_Ref_Lists-Unnamed_254
Caption: or High vs. Normal were combined as the DEGs for that brain region (see **Supplementary Table 1**)  Click here for additional data file

Genes (29): GALNT11, CORO2A, FXYD6, CCDC136, HRH1, ICAM2, TKT, ZNF143, GHITM, PTPN21, RIMS2, PRMT3, CIRBP, OTUD7B, DKK3, PLXNC1, ACSL6, PEDS1-UBE2V1, COPS7A, CD68, HSPA1A, SUN2, METTL23, UBR4, NHLRC3, RBFOX2, WDR54, DTNA, HGF
Column: Table_1.XLS-S1_2_AD_MS_AMPAD_Ref_Lists-Unnamed_255
Caption: or High vs. Normal were combined as the DEGs for that brain region (see **Supplementary Table 1**)  Click here for additional data file

Genes (27): AQP1, VENTX, PBRM1, AEBP1, FOXJ1, PHYHD1, PHKG1, RHBDL3, MS4A6A, CLEC5A, MT1H, GMPR, NUPR1, HSD11B1, ROS1, ITGB4, SORBS3, PALM3, MT1F, QDPR, MAOB, GFAP, C4B, MT1G, MS4A4A, C4A, EDA2R
Column: Table_2.XLS-S2_1_Aging_OL4_UP_27-Supplementary_Table_2_1_List_of_27_genes_are_consistently_up-regulated_at_least_4_aging_gene_lists; Table_2.XLS-S2_1_Aging_OL4_UP_27-Unnamed_2
Caption: 8 UK brain regions. Among them, 27 are up-regulated and 64 are down-regulated (see **Supplementary Table 2**)  Click here for additional data file

Genes (63): ATRN, CAMK4, TRAPPC6B, UBE2Z, PLPPR4, SLC71A1, PNOC, MMADHC, MAPK8, MAGI1, NETO2, DUSP3, DLG2, GNAQ, PGM2L1, UBQLN1, XKR4, EPB41L1, TSPAN5, GRIN2B, B4GALT2, OLFM1, GPR26, WSB2, MMD, SLC35G1, OXCT1, DCTPP1, MARCHF4, MTPN, RAB6B, DOK6, AP2B1, ATP5F1B, CAMSAP1, PPP2R2C, PARP6, SYT9, RPL7L1, BTBD1, TTL, NEGR1, SMAP1, SGIP1, SYT11, MYO16, LANCL2, ZNF518B, KIF21B, GRM3, SVOP, RAP1GDS1, SST, RRAGB, KIF3B, SLC60A1, AZIN1, LANCL1, NAV2, PAFAH1B1, CPD, SNCA, NREP
Column: Table_2.XLS-S2_2_Aging_OL4_DOWN_64-Supplementary_Table_2_2_List_of_64_genes_are_consistently_down-regulated_at_least_4_aging_gene_lists; Table_2.XLS-S2_2_Aging_OL4_DOWN_64-Unnamed_2
Caption: 8 UK brain regions. Among them, 27 are up-regulated and 64 are down-regulated (see **Supplementary Table 2**)  Click here for additional data file

Genes (51): SLC5A3, PFKP, CBX5, WNK1, YY1, A2ML1, KIF5B, ZBTB38, ZFP36L1, ANLN, GEM, BBX, PLOD2, HIPK2, QKI, TMEM47, KCNJ10, SLC44A1, SLC38A2, CXCR4, NFKBIA, HIGD1B, UGT8, COL27A1, ITPKB, SLC6A9, SOX9, LIFR, TNPO1, GSN, SAMD4A, MID1IP1, FMNL2, SLC6A12, DENND11, FOXJ1, CA2, EMP3, PRELP, CPM, SASH1, AHNAK, SLC4A11, CMTM4, NWD1, VEZF1, HIPK1, CHST6, RIPOR3, S100A4, DTNA
Column: Table_2.XLS-S2_3_AD_OL9_Up_51-Supplementary_Table_2_3_List_of_51_genes_are_consistently_up-regulated_at_least_9_AD_gene_lists; Table_2.XLS-S2_3_AD_OL9_Up_51-Unnamed_2
Caption: 8 UK brain regions. Among them, 27 are up-regulated and 64 are down-regulated (see **Supplementary Table 2**)  Click here for additional data file

Genes (35): CHML, ADCYAP1, NAP1L5, GOLGA8B, GNG3, NCALD, PRMT8, SH2D5, MAL2, GPRASP2, CRYM, PAK1, PCDH8, SVOP, SST, SUB1, RIMS1, PCSK1, PTPN5, PCYOX1L, ANO3, CKMT1B, DYNC2LI1, SHC3, GAD1, MEIS3, DLGAP1, RPH3A, NRN1, PNMA3, VGF, DIRAS1, GABRA1, ITFG1, CKMT1A
Column: Table_2.XLS-S2_4_AD_OL9_DOWN_35-Supplementary_Table_2_4_List_of_35_genes_are_consistently_down-regulated_at_least_9_AD_gene_lists; Table_2.XLS-S2_4_AD_OL9_DOWN_35-Unnamed_2
Caption: 8 UK brain regions. Among them, 27 are up-regulated and 64 are down-regulated (see **Supplementary Table 2**)  Click here for additional data file

Paper: PMC8675870 (part 8 of 8)
